Paper: PMC8093579 (part 2 of 2)
Gene lists read by software from the paper's tables and supplementary files (Rummagene). Names were converted to human gene symbols, whatever the organism studied; row order is not kept.

Column: Data_Sheet_1.xlsx-S7-Unnamed_37
Genes (80): CDIN1 SNURF GOLGA6L6 TSLIG3B HERC2 GABRA5 NIPA1 EMC7 AQR RASGRP1 OTUD7A ACTC1 ARHGAP11A FSIP1 GREM1 OCA2 GOLGA8O GOLGA8R UBE3A ARHGAP11B FAN1 MTMR10 GOLGA8B SNRPN GOLGA8H MEIS2 NPAP1 ENTREP2 CHRM5 GOLGA8S MAGEL2 NIPA2 THBS1 RYR3 TMCO5A GOLGA8J OR4N4 TJP1 GOLGA8F GPR176 FMN1 CYFIP1 NDN POTEB2 LPCAT4 APBA2 DPH6 TRPM1 SCG5 PGBD4 CHRNA7 GOLGA8G GOLGA6L2 GOLGA8Q GJD2 KATNBL1 CHRFAM7A ZNF770 GABRG3 GOLGA8T SPRED1 GOLGA8A NUTM1 NOP10 GOLGA8K GOLGA8N NSMCE3 POTEB AVEN SLC12A6 ATP10A GOLGA8M KLF13 TUBGCP5 OR4M2 GOLGA6L7 MKRN3 GABRB3 EMC4 GOLGA6L1

Column: Data_Sheet_1.xlsx-S7-Unnamed_38
Genes (200): LTB4R2 SUPT16H RNASE13 EMC9 OR4M1 SDR39U1 SRP54 HOMEZ APEX1 PSME1 PRORP MIPOL1 TTC5 OR11H7 AJUBA CEBPE PNP LRFN5 MRPL52 SLC7A7 DCAF11 NYNRIN OR6S1 FBXO33 CPNE6 OR4L1 OR6J1 PCK2 RNASE2 THTPA OR4K14 RNASE10 OR11H12 OR4K1 OR4K13 METTL3 HAUS4 CMTM5 DHRS4 HECTD1 RNASE7 CMA1 OXA1L OR4E2 HEATR5A RNASE1 OR4K2 FITM1 MDP1 TPPP2 NUBPL AP4S1 CARMIL3 PARP2 MDGA2 CTSG DTD2 CFL2 SLC39A2 PSME2 RALGAPA1 RNASE6 OR4Q3 SNX6 RNASE3 BAZ1A RNASE9 DHRS1 NOP9 LRP10 PSMB11 SSTR1 GZMH G2E3 REC8 GMPR2 SEC23A NPAS3 PABPN1 OR4K17 AP1G2 OR11H4 DORIP1 MYH7 FOXA1 TOGARAM1 PPP2R3C ABHD4 STRN3 RAB2B METTL17 IL25 RBM23 POTEG OR4K15 BCL2L2 OR4N2 INSM2 RIPK3 NDRG2 CIDEB NEDD8 OR4Q2 CBLN3 CHMP4A OR10G3 MIA2 RNASE4 PRKD1 RNASE12 RNASE11 EDDM3A IPO4 ADCY4 CDH24 PPP1R3E TRAPPC6B COCH TSSK4 MIS18BP1 NGDN PRMT5 EFS NFKBIA NCOR2 PRPF39 ARHGAP5 DHRS2 RPL10L C14orf93 REM2 NOVA1 SALL2 POTEM MMP14 GPR33 GEMIN2 FAM177A1 RPGRIP1 SLC7A8 EAPP SLC22A17 MYH6 PSMA6 DHRS4L2 CLEC14A TINF2 PAX9 HNRNPC IRF9 EGLN3 KHNYN PSMB5 MBIP CHD8 SLC25A21 RABGGTA FANCM TEP1 RNASE8 OR10G2 OR4N5 TTC6 TOX4 ANG RNF31 TMEM253 PIP4P1 C14orf119 KLHL33 CCNB1IP1 FKBP3 SPTSSA OR4K5 GZMB TGM1 EDDM3B RNF212B OR11H6 OSGEP NFATC4 ARHGEF40 JPH4 PNN KLHL28 LTB4R TM9SF1 ACIN1 DAD1 NRL STXBP6 FSCB OR11G2 OR5AU1 BRMS1L ZNF219 SCFD1 FOXG1 AKAP6 ZFHX2

Column: Data_Sheet_1.xlsx-S7-Unnamed_40
Genes (103): NR2C2 CCDC174 PPARG CNTN4 EAF1 LHFPL4 FANCD2OS ATG7 BHLHE40 TMEM43 HRH1 TADA3 GRM7 METTL6 EDEM1 FGD5 SGO1 FANCD2 KCNH8 DAZL OXNAD1 ANKRD28 SLC6A1 CRELD1 ATP2B2 IL5RA TRNT1 CAPN7 DPH3 EFHB LMCD1 RAB5A TATDN2 LRRN1 HDAC11 SYN2 CNTN6 VGLL4 CIDEC CAV3 CPNE9 IL17RC GRIP2 TMEM40 PLCL2 RAD18 FBLN2 CHCHD4 SETMAR SLC6A11 RPUSD3 MRPS25 SEC13 IL17RE TBC1D5 TSEN2 RBSN GALNT15 PP2D1 JAGN1 OXTR SRGAP3 MKRN2OS SLC6A6 OGG1 IQSEC1 SETD5 XPC ARL8B EMC3 RFTN1 BRPF1 MTMR14 MKRN2 COLQ SH3BP5 SUMF1 BRK1 TTLL3 GHRL RAF1 TIMP4 LSM3 WNT7A THUMPD3 SSUH2 NUP210 TAMM41 CAND2 IRAK2 CRBN SATB1 PRRT3 CAMK1 KAT2B BTD HACL1 ITPR1 ARPC4 FAM194C VHL RPL32 CHL1

Column: Data_Sheet_1.xlsx-S7-Unnamed_41
Genes (123): LOX FAM170A GDF9 IL4 CCDC112 TRIM36 SLC25A48 UBE2B LECT2 APC FNIP1 TMED7 PHAX KIF3A DCP2 ISOC1 SRP19 SPMIP10 CATSPER3 PDLIM4 NEUROG1 C5orf15 DDX46 DCANP1 SHROOM1 AP3S1 LEAP2 HINT1 TSLP NREP IL13 STARD4 HSD17B4 CAMK4 CAMLG ZNF608 P4HA2 FBN2 XTBD1 CEP120 PCBD2 TICAM2 PITX1 IL5 TSSK1B SNCAIP SLC12A2 LVRN DTWD2 C5orf63 CDO1 FTMT PPIC ATG12 LYRM7 CDKL3 LMNB1 JADE2 SNX24 AFF4 ALDH7A1 COMMD10 MINAR2 GRAMD2B ACSL6 MEGF10 CSF2 SNX2 ADAMTS19 CDC42SE2 CHSY3 TNFAIP8 TGFBI PRDM6 PRRC1 TCF7 CCNI2 MAN2A1 ARL14EPL PRR16 CSNK1G3 C5orf24 RAPGEF6 TXNDC15 UQCRQ ZNF474 IL3 SLC22A5 REEP5 FER SRFBP1 PJA2 IL9 ZCCHC10 CTXN3 SEC24A WDR36 PGGT1B SLC25A46 FBXL17 SEMA6A SLC22A4 FSTL4 FEM1C EPB41L4A SAR1B YTHDC2 IRF1 TIFAB PPP2CA MCC HSPA4 SOWAHA SKP1 KCNN2 DMXL1 TMEM232 CXCL14 SLC27A6 VDAC1 MACROH2A1 RAD50 SMAD5

Column: Data_Sheet_1.xlsx-S7-Unnamed_42
Genes (118): MXD4 STX18 JAKMIP1 GPR78 USP17L17 SPON2 USP17L15 ADRA2C RNF4 USP17L27 SLC49A3 SLC26A1 USP17L29 DEFB131A USP17L11 USP17L20 GRPEL1 NSD2 FGFRL1 ATP5ME SORCS2 ADD1 ZFYVE28 WFS1 AFAP1 DRD5 MSANTD1 USP17L26 SLBP DGKQ ZNF718 TMEM128 SH3TC1 GRK4 HTT SLC75A1 USP17L13 LETM1 USP17L18 NELFA TRMT44 ZNF732 RNF212 CPZ STK32B ZNF141 NOP14 RAB28 USP17L22 FAM90A26 USP17L25 PSAPL1 ACOX3 ASPNAT FAM193A RGS12 CYTL1 MRFAP1 NSG1 LYAR CLNK IDUA USP17L12 ZNF595 SLC2A9 MYL5 USP17L5 HTRA3 TADA2B USP17L19 TACC3 ZNF721 S100P PIGG PDE6B USP17L23 PCGF3 SH3BP2 NICOL1 CPLX1 MSX1 EVC2 CTBP1 C4orf50 LRPAP1 MAEA TBC1D14 ABLIM2 EVC POLN OTOP1 DOK7 USP17L30 HAUS3 KIAA0232 USP17L28 USP17L10 USP17L24 ZBTB49 TMEM175 MAN2B2 UVSSA ZNF518B TMEM129 FAM53A HGFAC MRFAP1L1 PPP2R2C USP17L21 BLOC1S4 HMX1 GAK CFAP184 CRMP1 HS3ST1 TNIP2 WDR1 FGFR3

Column: Data_Sheet_1.xlsx-S7-Unnamed_43
Genes (88): IFNA1 KDM4C IFNA8 CCDC171 SAXO1 IFNA17 MPDZ DMRT1 IFNA14 CD274 KANK1 IFNE MLANA SH3GL2 AK3 PLPP6 PDCD1LG2 HACD4 NFIB IFNA2 TPD52L3 VLDLR RFX3 TTC39B MLLT3 DMAC1 RANBP6 IFNA10 PLIN2 PSIP1 RPS6 RLN1 DMRT3 BNC2 KCNV2 SPATA6L IL33 CDKN2A IFNA6 PUM3 CER1 INSL4 INSL6 IFNA4 SLC1A1 ADAMTSL1 MTAP HAUS6 FREM1 TYRP1 RLN2 ZDHHC21 CNTLN IFNA13 UHRF2 IFNA5 IFNW1 IFNB1 GLIS3 SLC24A2 IZUMO3 ERMP1 IFNA7 RIC1 ZNG1A FOXD4 SNAPC3 JAK2 IFNA16 FOCAD RCL1 CDKN2B DENND4C IFNA21 ELAVL2 DMRT2 DOCK8 BRD10 KLHL9 CDC37L1 DMRTA1 PTPRD ACER2 GLDC PLGRKT RRAGA LURAP1L SMARCA2

Column: Data_Sheet_1.xlsx-S7-Unnamed_44
Genes (302): ANGEL1 MED6 EIF2B2 VTI1B DGLUCY ZFYVE26 IRF2BPL PTGR2 VASH1 FNTB CPSF2 DNAL1 IFI27L2 MTHFD1 ARG2 ATG2B CCDC197 FLVCR2 IFI27L1 PAPOLA GTF2A1 GOLGA5 BDKRB1 MOAP1 EIF5 NUMB CKB FBLN5 SUSD6 KCNH5 SERPINA11 SERPINA9 ZFYVE21 GPHB5 OTUB2 EML5 ZBTB1 EXOC3L4 PALS1 TCL1A ESR2 SRSF5 CALM1 VIPAS39 SMOC1 TMEM179 POMT2 DPF3 BCL11B ATXN3 UBR7 FOS MARK3 KLC1 SPATA7 SLC8A3 CCDC85C ACOT2 YY1 DLST ZFYVE1 C14orf132 ADSS1 HEATR4 CEP170B SYNE3 CCDC196 NUDT14 IFI27 TMEM63C CATSPERB AKT1 NDUFB1 GLRX5 COX16 GPHN PPP2R5E GARIN2 COA8 GON7 PLEKHD1 EFCAB11 SLC24A4 PPP4R4 ALDH6A1 PTPN21 SYNDIG1L KCNK13 DYNC1H1 SNW1 ZBTB25 TCL1B PLEKHG3 SERPINA10 SETD3 PLEKHH1 CIPC TNFAIP2 ZBTB42 RTL1 BRF1 GALC TRMT61A PPP1R36 EVL C14orf180 CRIP2 YLPM1 AMN AK7 SLIRP TRAF3 SERPINA5 WDR89 TTC8 GSKIP IFT43 BTBD6 CLBA1 RCOR1 ACYP1 PACS2 PLD4 VSX2 SLC38A6 CCNK ACOT1 SERPINA4 TDP1 AREL1 TGFB3 NRDE2 CHURC1 DCAF4 PRIMA1 TEDC1 CCDC88C BAG5 TTC9 WDR20 MAP3K9 CEP128 MIDEAS TDRD9 UNC79 PPP1R13B DCAF5 COX8C KIF26A RIOX1 CDC50B BDKRB2 SIX4 SIPA1L1 PRKCH NPC2 DIO2 ZNF410 ERG28 CRIP1 FAM181A FLRT2 FCF1 GPX2 DDX24 RDH11 TRIP11 NOXRED1 GPR68 PNMA1 SIX1 DIO3 RPS6KL1 ZC3H14 SERPINA3 JDP2 CDCA4 SLC25A47 WARS1 ZC2HC1C SLC25A29 EXD2 SYT16 ZDHHC22 MTA1 PROX2 RDH12 SLC10A1 RAD51B FUT8 TTLL5 CLMN RAB15 MNAT1 PAPLN PSMC1 SYNE2 DLK1 SAMD15 SEL1L TMED10 ABCD4 LRRC74A PPP2R5C HSPA2 LGMN VRK1 PGF LIN52 SGPP1 SERPINA6 AHNAK2 BATF HHIPL1 LTBP2 XRCC3 GSC AHSA1 TMED8 MLH3 COQ6 EIF2S1 TMEM121 TUNAR ANKRD9 DEGS2 ASB2 BBOF1 AKAP5 RD3L RIN3 NGB PSEN1 SERPINA12 ZFP36L1 ATP5MJ ADAM20 MOK PPP4R3A CDC42BPB HIF1A LYSET EML1 HSP90AA1 TSHR KCNK10 NRXN3 TMEM229B SYNJ2BP STON2 GPATCH2L ISCA2 GALNT16 CHGA JAG2 ADCK1 FAM161B INF2 GPR65 GPR132 ZNF839 MAX GSTZ1 PLEK2 SIVA1 VRTN ASPG ADAM21 NEK9 DICER1 TECPR2 ACOT6 ENTPD5 TTC7B RBM25 SLC39A9 ITPK1 ACOT4 RHOJ PCNX1 FOXN3 CYP46A1 SERPINA1 ISM2 RPS6KA5 SPTB RGS6 PIGH ALKBH1 WDR25 CINP BEGAIN TC2N ESRRB ACTN1 BTBD7 ERH SPTLC2 TRMT5 TEX22 ATP6V1D SNAPC1

Column: Data_Sheet_1.xlsx-S7-Unnamed_45
Genes (227): TMEM25 ACRV1 TRAPPC4 JAML TIRAP RNF214 IFT46 VSIG2 OR8B8 CASP4 ALKBH8 TAGLN NKAPD1 OR8B2 MMP3 OR6X1 C11orf65 NXPE1 ST3GAL4 NLRX1 PATE1 CXCR5 C11orf71 ARCN1 APOA4 SIK2 EXPH5 DIXDC1 RPS25 ALG9 SCN4B C11orf52 RNF26 ARHGAP20 USP28 PTS USP2 TIMM8B CLDN25 FXYD6 BCL9L OR10G9 CFAP68 TBCEL SIDT2 SIAE IL10RA CCDC15 TMPRSS4 ATP5MG MSANTD4 TRIM29 ZNF202 NPAT SCN3B DRC12 NHERF4 CARD16 DDX6 CLMP GUCY1A2 FOXR1 FDX1 SLC35F2 STT3A SLN UBASH3B APOA5 OR10G7 CRYAB DPAGT1 ARHGEF12 SCN2B OR10G8 MFRP DDX25 POU2AF2 SORL1 FEZ1 MMP27 BLID HYLS1 MPZL3 POU2F3 ROBO4 SLC37A4 THY1 MMP8 NCAM1 CD3E HTR3B CRTAM SC5D ELMOD1 NECTIN1 CD3D ANKK1 LAYN CENATAC DDX10 BTG4 MSANTD2 HYOU1 UBE4A C1QTNF5 HINFP ABCG4 MMP13 OR6T1 DDI1 CD3G PLET1 ESAM TTC36 RAB39A RPUSD4 PANX3 MCAM MMP1 PKNOX2 PPP2R1B REXO2 HMBS AASDHPPT ZC3H12C DSCAML1 FOXRED1 GRIK4 IL18 HSPA8 PUS3 SPA17 BACE1 PIH1D2 TMPRSS13 SRPRA TMEM218 POGLUT3 JHY APOC3 TECTA PDGFD C11orf87 UPK2 VPS11 BCO2 CASP1 CASP5 MMP10 CADM1 ATM CARD18 RDX ZPR1 SIK3 TEX12 NNMT CHEK1 KMT2A HEPACAM HEPN1 HTR3A HSPB2 PHLDB1 OR8D1 NXPE4 DRD2 CWF19L2 HOATZ DCPS CEP164 FYRD1 TTC12 PATE2 BUD13 POU2AF3 ROBO3 MPZL2 SLC37A2 OR8D2 TMPRSS5 RBM7 ZBTB16 MMP12 ACAT1 SIRAL1 NXPE2 OR8B12 H2AX TREH GRAMD1B DCUN1D5 DLAT OR8B4 OR8B3 CUL5 TLCD5 OR10G4 PATE3 PAFAH1B2 FXYD2 VWA5A CBL OR10D3 OR8A1 POU2AF1 PATE4 BSX EI24 GRIA4 CASP12 APOA1 NRGN PCSK7 ZW10 OAF SDHD OR8D4 OR10S1 C2CD2L DYNC2H1 CDON FDXACB1 OR4D5 KBTBD3 TMEM225 OR6M1

Column: Data_Sheet_1.xlsx-S7-Unnamed_46
Genes (94): TSLIG3B VPS39 SRP14 DNAJC17 HAUS2 CATSPER2 KNL1 TP53BP1 RPAP1 CCNDBP1 PLCB2 IVD PLA2G4B ELL3 CCDC9B MAP1A CKMT1A SPTBN5 STRC CHST14 DLL4 RTF1 TUBGCP4 JMJD7 BUB1B BAHD1 CHAC1 KNSTRN PDIA3 NDUFAF1 RPUSD2 ITPKA BMF ZFYVE19 MAPDA GPR176 LRRC57 PPP1R14D NUSAP1 ZNF106 OIP5 ANKRD63 SPINT1 ZSCAN29 CDAN1 RHOV INAFM2 TGM5 EIF2AK4 GANC FSIP1 RAD51 WDR76 MEIS2 EHD4 THBS1 SPRED1 PPIP5K1 INO80 MAPKBP1 CCDC32 UBR1 PLA2G4D TGM7 LCMT2 TTBK2 TMCO5A LTK MFAP1 CDIN1 CKMT1B TYRO3 PLA2G4E RASGRP1 RMDN3 PAK6 CAPN3 CHP1 DISP2 HYPK VPS18 MGA EPB42 PLA2G4F SERINC4 GCHFR PHGR1 TMEM87A EXD1 C15orf62 STARD9 TMEM62 SERF2 SNAP23

Column: Data_Sheet_1.xlsx-S7-Unnamed_47
Genes (143): METTL25 RASSF9 PPFIA2 MGAT4C GARIN6 TMTC3 TDG POLR3B EID3 KERA PTPRR TPH2 PPP1R12A GLIPR1 ZFC3H1 GAS2L3 SLC25A3 CHPT1 NDUFA12 NAP1L1 UBE2N BBS10 BLTP3B SYCP3 C12orf75 GALNT4 MRPL42 PTPRQ STAB2 PLXNC1 ACTR6 DEPDC4 OSBPL8 DCN CKAP4 CFAP54 NR2C1 LUM NUAK1 GLIPR1L1 NUP37 KCNC2 TMEM263 SCYL2 VEZT UTP20 GNPTAB CEP290 CSRP2 CEP83 TSPAN19 UQCC6 USP44 ZC3H11D TBC1D15 TRHDE LTA4H PARPBP TMTC2 RLIG1 RIC8B NTN4 CCER1 SLC6A15 E2F7 SPIC MYF5 DRAM1 SLC41A2 ARL1 APAF1 FGD6 BTG1 ANO4 OTOGL ALX1 CRADD METAP2 SYT1 PAWR CDK17 FAABTP WASHC3 ATXN7L3B LIN7A ANKS1B THAP2 HCFC2 POC1B NUDT4 CHST11 C12orf42 IGF1 IKBIP CCDC38 TXNRD1 HAL PAH KRR1 SOCS2 HSP90B1 EEA1 GLIPR1L2 PMCH TCP11L2 ACSS3 SLC5A8 NT5DC3 RAB21 ALDH1L2 CRY1 CAPS2 ATP2B1 PLEKHG7 RFX4 KITLG PHLDA1 GLT8D2 AMDHD1 MYF6 ZDHHC17 CCDC59 NR1H4 NOPCHAP1 WASHC4 TMPO ELK3 APPL2 MTERF2 EPYC SLC17A8 NTS NEDD1 ASCL1 TMCC3 LGR5 LRRIQ1 SNRPF NAV3 TSPAN8 DUSP6 MYBPC1 NFYB

Column: Data_Sheet_1.xlsx-S8-Table_S8_The_details_of_methylation_driven_genes_MDGs
Genes (604): NPSR1 KDR IGFBP2 HAAO ZNF793 TOMM40L IRX2 SLC30A2 TMEM154 HOXA9 NOX1 SMOC1 SCT ALG10B CDO1 ZNF773 SLC35H1 MOGAT3 GALNT13 YPEL3 G0S2 GPX7 ZNF75A ZNF701 CHST4 GGH KRT39 ZNF615 AKR1E2 MAGEB6 SACK1C BHLHA9 ARHGAP4 ZNF814 ZNF875 ZNF677 RAB32 TMEM220 CEL NME3 GREB1L ZNF211 NHLRC1 GALC ADHFE1 CMBL GOLT1A B3GNT7 DDX43 TRIM31 PTPN22 ZNF880 FAM50B RGN PFN2 SDR42E1 LARP6 PCDH20 HOXA11 MAPDA CCNA1 ZNF329 NETO2 GNG4 MTMR8 REG4 MARVELD1 CTTNBP2 AOX1 RAB34 ZNF354C ZNF304 NUDT13 HOXB8 MS4A13 ARHGDIB ZNF433 PCDHAC1 TMEM150C TMEM37 ZNF518B ZNF577 PHYHIPL AKR1B1 KLHDC9 HOXB13 ANXA9 ZNF90 RPS6KA6 ACSS3 FADS2 NUDT12 ZNF790 NSMCE1 BNIPL ADAMTS5 CIBAR1 NEFH TMEM25 SOSTDC1 CTAG2 ZNF264 GTF3C6 ZNF530 FOXD2 BHMT SOX17 NSUN7 CRIP3 ZNF568 WDR35 PLA2G3 HNF4A CCDC89 KCNA3 KHDRBS3 MT1A NINL MME ZNF665 ZNF585B ZNF501 LY6E MAP9 MYEF2 MNS1 SERP2 CLEC14A TWIST1 PM20D2 SP5 ST8SIA6 TMEM171 REPIN1 DNAJC15 CBR1 CFTR KRT23 ELAVL2 ZNF253 H2AC25 BBS5 ZP2 STEAP2 AIM2 PSMA8 FRZB CLDN10 LDOC1 ADCYAP1 MACROH2A2 PHLDA3 B3GALNT1 FOXG1 MT1E RLN2 SLFN13 TBX3 ZNF461 TBX18 ZNF229 ZNF626 CPPED1 ZFP30 MPV17L NALF2 ZNF208 ZNF845 RNLS BSCL2 TYW2 ZNF480 PPIE XKRX PGC ZSCAN12 PLSCR2 PNPLA3 IRAK3 EDNRA ANO6 CCNI2 CGREF1 SRPX2 ITPRIPL1 DGUOK ZNF254 ZNF737 GIPC2 DEMA1 KRT20 TRPM4 PHF11 ZNF155 ZNF154 TAP1 FOXC2 FBLIM1 LY6G6D PYCARD TMBIM1 ZNF551 TTPA FAM117A BST2 COCH UBXN10 PCDHB11 FUZ EPHX4 EMB MIOX DRD1 QPCT ARMCX1 DPY19L2 GLRX SNCA DIO3 RARRES2 AREG VWDE ZNF655 VLDLR ZNF85 FZD10 ZNF662 DYRK1B ZNF454 ALKAL1 KRT40 AQP5 ZNF512 RTL8C KRTAP3-1 LYZ ZNF256 HDGFL3 IL20RA LPL TRIM29 IHO1 DUSP23 PXMP4 ZNF525 TMPRSS5 ZNF528 PLAAT3 ZNF549 ZNF543 ZNF420 ZNF841 PTGDR ZNF280A ALKBH3 AMT ZNF175 C16orf54 PCP4L1 SALL3 MAGEH1 HAVCR1 ZNF559 KCNE3 ZNF572 HDX TCN1 ZNF98 WDR17 ELOVL2 ZNF418 SLC7A4 SMO LY75 ZNF419 AZGP1 MYEOV GDF10 ID4 UGT2B10 ZNF879 CWH43 GNE ZNF714 MTX3 SULT1B1 NEUROD1 SERPIND1 ZNF544 CBLN1 ART4 MLF1 ZNF583 RERG VENTX DQX1 FGD1 RBP1 PLTP SHC3 RTL8A DMRTA1 C5orf52 VANGL2 DAPP1 GSTM3 WBP2NL TFAP2C CES2 ZNF844 ZNF586 HKDC1 QRFPR HOXA10 EPHX3 ZNF347 PYGO1 MAGEA2 FAM3B FREM2 TUSC1 ZNF134 LRFN5 NOVA1 IFITM2 FOXE3 HOXB6 LMOD3 DGLUCY CMTM3 CAVIN3 CNRIP1 NMRAL1 ACE2 HOXB4 LDHB GLDC MAGEA4 CCDC106 CARD16 ACOT4 HUNK TMEM106A ZNF548 RIC3 RPL39L ZNF599 MRPS21 STK31 ZNF284 ZNF610 DDIT4L ZNF681 MAGEB2 AGK CHST2 SPMIP5 ZNF268 UNC5C L3MBTL4 EPHB3 FGF10 ZNF14 TMEM35A ELF5 PLA2G12B ZNF426 ZNF43 ALX1 CEACAM6 CD40 RTP3 ZSCAN18 PARP6 ZNF772 QTRT1 ZNF813 LRRC34 ZNF829 PSTPIP2 NHERF4 ENPP5 SOAT2 PF4 CPNE8 TTC14 CYP27A1 WIF1 ZNF141 ZNF625 ZNF529 CEP15 HABP2 PIGR IL23A ARL4A CES3 COXFA4L3 H2BC9 TAC1 BCL2L10 HOXB3 TNNC2 ABCB1 DDX53 C10orf67 MAEL GFRA3 PCDHB8 GRK3 TMEM176B MKRN3 CNNM1 MLH1 CT47B1 DEPDC7 CDK20 CD34 DMRT2 ZNF10 EID3 PEX6 ALDH1A1 S100P CXCR3 MST1R ZNF345 TOB1 CLIC6 PCDHAC2 EPDR1 FKBP11 KBTBD7 BEX2 PIPOX ARSL NRSN2 SERPINA1 ZNF506 RASSF10 ZNF570 KLHL34 AXIN2 ZNF135 CPE GALNT11 CLIP4 SPDYC ECH1 ZNF671 SLC3A1 CLDN1 PTGFR SPART IFITM1 ZNF556 TEK ZNF266 LEFTY1 STOM LXN STK33 FABP3 FCHSD1 ZNF785 CCDC122 ZNF415 ZFP3 REP15 ZNF569 TBX20 ZNF470 AQP1 ZSCAN23 RUMY2 VCX CTF1 PLBD1 ZNF32 PDLIM4 PNPLA4 PON3 GPR150 ZNF83 PKIA IL2RG LDHC TAF7 PRR15 ZNF614 PRMT6 ZNF350 ZG16B ZNF331 BEX5 PCDH17 ZNF607 ZNF582 ABHD12B LRRC4 TGFBI PABPC5 ZNF486 PROCR ZNF429 MEP1A IL12RB1 ADAM32 PPBP HPDL ZFP28 THUMPD3 SLC35D3 ZNF234 ZNF215 CSTA CYP2B6 GSTM1 PARVB GSTP1 ZNF682 ARL10 ARL14 MAGEA12 ZNF606 SOX14 SYCE1L UGT2B7 KLF4 AS3MT ST6GAL2 PCSK1 HYLS1 DDTL MSX2 MAGEB1 BEX4 SUPT4H1 SLFN12 GPX2 FBLL1 TRIM58 PPP1R14A FGF20 WFDC2 FKBP1B ZNF69 ZNF649 GPR27 ZNF93 RIPPLY2 HOXB2 MSC PCDHB15 BBS10 UPK3A SPIN3 ANO5 CROT ZNF257 ZNF492 ZNF471 DYDC2 CAPS SULT4A1 OGDHL FES SLC28A2 ZNF660 LAPTM4B SLC6A15 MIA TRAM1L1 NME5 DNAH14 TMCO1 PKD2L2 SLPI CLDN15 IFIT1 CATSPERT MUC17 ZFP37 ZNF334 PTF1A PAIP2B HERC5 STING1 SLC2A10 GNPDA2 CNTD1 PCDH8 SPAG16 ZNF287 ZNF547 NEFM NAT2 BST1 HSPA1A ISG15 PCSK1N ZNF300 ELOVL5 ZFP82

Column: Data_Sheet_1.xlsx-S8-Unnamed_1
Genes (143): TBX18 SDR42E1 ZNF681 RNF212 RIBC2 DCLRE1C LARP6 ZNF43 CPA6 LRRC10B LRRC2 SLC38A4 SLC16A11 L3MBTL4 CTTNBP2 CHRNB2 ZNF599 VSTM2L TMEM63C SLC30A2 ZNF547 TH EMB EPM2AIP1 XKR6 ZNF347 PPP1R1A ZNF682 GNG4 APCDD1 ZNF528 ZNF529 SLC7A4 ZNF665 PRKAA2 ZNF568 SLC19A3 TRIP6 CAB39L ZNF71 DACH1 ADAM32 DNAH14 ETNK2 H1-0 SLC6A4 CNNM1 ZFP28 RBM11 ZNF606 RAB32 OGDHL SERP2 PCLO MYRIP MLH1 H2BC26 HOXD1 EIF4EBP3 MFAP3L DYRK1B CFAP20DC CACNG4 SLC35D3 BCL2L1 FZD9 SMOC1 FAH FAM184A ALG10B ZNF233 ZNF844 ISM2 LRRC43 VANGL2 SPAG16 IRX5 GGT7 ZFP82 ZNF141 ZNF813 CADPS KLF7 MACROH2A2 ECHDC3 SMTNL2 KRABD3 ZNF334 ZNF662 CA8 C5orf52 ZFP3 TMEM150C HUNK ADHFE1 SPAG4 KCNF1 ZNF737 ZNF829 EREG PLA2R1 ABCB1 RPP30 NSUN7 TNNC2 ZNF793 THRB ZNF470 H2AJ CACNA2D2 ZNF30 NPHP1 SHISA6 ZNF610 ECH1 LAPTM4B PTPRD KNG1 CHFR FOXH1 ZNF345 PRDM5 ESYT3 AQP5 ZNF280B ZNF134 ZNF570 ZNF304 ABHD1 ZNF471 KHDRBS3 FAM24B REEP1 KDM2B GREB1L ZNF549 DENND2C RNLS ACSS3 ZNF256 CREB3L1 ZNF93 GRM8

Column: Data_Sheet_1.xlsx-S8-Unnamed_2
Genes (69): SLC7A4 MACROH2A2 SERP2 AQP5 ZNF737 GREB1L ZNF345 SLC30A2 ZNF528 ZNF256 L3MBTL4 ZNF606 ZNF682 SMOC1 ZNF549 ZNF134 ZNF665 ZNF599 ZNF568 DNAH14 CNNM1 TNNC2 ADAM32 ZNF813 ZNF43 LAPTM4B ZNF470 ZNF471 ZNF93 ABCB1 ZNF529 ZNF304 HUNK ADHFE1 ZFP28 ZNF662 ZNF793 ZFP3 SPAG16 EMB RAB32 VANGL2 ZNF610 CTTNBP2 SDR42E1 RNLS ZNF347 GNG4 ZNF547 ZNF570 ZNF829 OGDHL SLC35D3 C5orf52 MLH1 ZNF844 TMEM150C ECH1 ZNF334 ALG10B LARP6 NSUN7 TBX18 ZNF681 ZNF141 ACSS3 DYRK1B KHDRBS3 ZFP82

Column: Data_Sheet_1.xlsx-S9-Table_S9_The_univariate_Cox_regression_of_69_methylation_driven_genes
Genes (70): ALG10B TNNC2 C5orf52 LAPTM4B ZNF599 ZNF471 GREB1L ZFP3 SDR42E1 AQP5 OGDHL HUNK ABCB1 ZNF93 ZFP28 RNLS ZFP82 RAB32 SLC30A2 SERP2 ZNF665 ZNF610 CTTNBP2 ZNF141 DYRK1B ZNF829 ZNF547 ZNF347 SPAG16 ZNF528 ACSS3 L3MBTL4 ZNF529 ZNF134 SMOC1 ADHFE1 ZNF43 ZNF334 NSUN7 ZNF681 DNAH14 ID1 ZNF470 ZNF345 ZNF304 ECH1 MACROH2A2 TMEM150C ZNF682 SLC7A4 SLC35D3 KHDRBS3 GNG4 ZNF549 ZNF662 ZNF570 ZNF793 CNNM1 ZNF737 MLH1 ADAM32 ZNF606 ZNF813 VANGL2 TBX18 ZNF568 ZNF844 ZNF256 EMB LARP6
